Source: Rummagene, which extracts columns of genes from supplementary tables. Genes are given as human symbols even where the study used another organism, and not in the table's order.

Genes (8): TFF2 IDO1 CDX1 CDH17 MUC5AC CTSE CLDN18 SULF1
Column: IJC-145-3389-s011.docx-0-Unnamed_0
Caption: “Natural Killer Cell‐Mediated Cytotoxicity,” among other immune‐response related terms (Table 1; Supporting Information Table **S4**)  Table S4 Cut‐off levels for positive immune‐reactivity score for each marker and results for each subtype  Click here for additional data file

Genes (806): TKTL1 SLC44A4 SGK1 ZG16B CDH3 GNLY PLA2G2A TRIP6 CTHRC1 DCBLD2 OAT ISLR EGR1 ALDH1A3 HEPH COL1A1 CAPN13 LMO4 RETREG1 CCN6 CKMT1A DKK3 BCL11A CLDN10 BEX2 MUC4 KRT80 RENBP NOXO1 RAB27B IFI44 MT1G TENT5C PRSS2 CHGA CASP1 GSDMB ITLN1 LDHB GPRC5A TSPAN8 MUCL3 CAPN8 ITM2C IGF2BP3 ACAA2 F5 CXCL10 S100A7 EVL SLC35D3 KHDRBS3 CCL8 MXRA5 RAB32 SULT1C2 STMN3 FUT3 MAOA PRSS1 PLEKHB1 CD3D LIME1 TFAP2C HLA-C PDGFRB ST6GALNAC1 XPNPEP2 ORM1 KRAS AKAP7 GAGE12H ADIRF C1QB VIL1 ALDOB MT1A TFF2 CRABP2 C4BPA TRIB1 PGA5 NT5E APOD S100A4 HSPA1A SNU13 CCN1 PRSS3 KLK12 CGNL1 MGST1 CEACAM1 COL17A1 PYGB CEBPA RAP1GAP C11orf96 SLFN11 HSPA1B GDF15 DNASE1 CTSV IL1R2 CSAG1 DKK4 COL4A1 CD74 SYT7 GKN2 GPX2 COL3A1 ITPKA AKR7A3 COL5A2 KRT6B AGR2 KRT15 FOSB TRIM54 RBP1 CYFIP2 GAD1 CFD KRT10 ALDH3B1 PHGDH ZIC2 CNFN CYP4F12 MUC2 NLRP2 FAM3B ATP4A DPEP1 FOXC1 BEX3 CYSTM1 LEMD1 APOC1 CMBL TIMP1 GMDS BPIFB1 N4BP2L2 SPIRE1 SERPINB3 GUCA2A LYZ CCL25 STXBP6 ADAMDEC1 CALML4 LCN2 GBA3 LMTK3 CLIC6 AIF1L CXCL9 ZDHHC11 PHACTR3 FGFR3 DUOXA2 GZMB LCP1 ALOX5AP COCH SYT13 SLC26A9 SCPEP1 PLA2G10 ESPNL FOLR1 PHGR1 HLA-F ALDH1A2 SFRP2 SLC12A2 NMU DEFA5 CBX2 MYC DDC SCGB2A1 ALOX5 KIF1A SCGB3A1 HLA-A GP2 COL8A1 HPGD TCEA3 CXCL2 CA4 EDN1 CEMIP SPRR2D RPL14 FRAS1 TM4SF4 STARD3 HKDC1 RGS1 KRT6C ACKR1 HBB SMIM24 LRP3 MYO1A PLAAT4 AXIN2 SI RNF186 TUBB2B HTRA1 MSLN GSTO2 CBX6 IL32 XAF1 ACTG2 PLOD2 FXYD2 MT1E PGA3 GKN1 DEFA6 SLC7A5 SPP1 PRKAR1A PLLP HGD PROM2 SHISA2 ITM2A TMPRSS2 PPP1R14C S100P CNTNAP2 LGALS4 FBLN1 MX2 DPYSL3 ALDH1L1 OAS1 RAB34 GCNT3 SLC9A2 IRX2 CSF3R TGM2 ASGR1 PDX1 HLA-B SALL4 EVA1A GTSF1 CEP15 CXADR REG4 MYH10 KLF2 NNMT PKDCC CD14 MGP JUN MSMB HOXA5 OSBPL1A MME IGLL1 RAB31 PLEKHS1 GABRP TCIM PFKFB4 EGFL6 FADS1 STEAP1 BAIAP2L2 HOXB2 MECOM EPDR1 ITGB2 MAL EYA2 ATP6V0E2 TESC ARID3A MAGEA10 EEF1A2 MRAP2 SERPING1 CYP2W1 CHST15 GPNMB CXCL1 SCN2A CLIC3 ADH1A TEAD2 CDCA7 OLFM4 CDX1 CCL5 CCZ1B SLC2A1 HBEGF ANGPTL4 SCTR PODXL2 CX3CL1 CDX2 TCN1 APOA1 MYBPC1 TAP1 VIM FLRT3 IFI44L SEMA6A MMP9 ERBB2 PLA2G12B CXXC5 ID1 NECTIN3 MUC13 GPAT2 H2BC12 TM4SF5 LGALS2 AXL RAMP1 ANXA2 HLA-DMB SELENOP MX1 MAGEA6 GUCY2C PDIA2 GAL REG1A GAGE6 TMEM176A BEX1 KLK7 NPY TFPI EPSTI1 CDR2L SULT2B1 MALRD1 KRT23 UGT2B7 BASP1 SERPINA1 SRGN DCN A1CF TPSB2 ST6GAL1 TFF3 CD55 TRIM31 CAV1 CD24 SOX21 APOE FKBP10 EIF1AY PDZK1IP1 HOXB5 TACSTD2 ACE2 COL7A1 REC8 GBP1 TGFBR3 MT1F ADGRG7 MMP3 ONECUT2 ADM MUC5AC MGMT CELSR3 SPRR2A LAIR2 PSCA MUC20 CKB GLRX WDR72 SPRR2E LAPTM4B LYPD2 VSIG2 CALD1 BCAS1 AKAP19 NKD2 IFI27 C19orf33 CTSK HOPX GREM1 VAV3 PROS1 C2CD4B NQO1 HLA-DRB5 ZFP36 GSTA1 MYH11 CD79A SLC2A3 SLC39A5 ARSD PHLDA1 THNSL2 LRRC31 ISL1 IL1B RNASE1 SIRPA TMEM200A FOXA1 VCAM1 PCDHB2 LAMC2 GAS6 TRABD2A HLA-DQB1 CLDN1 LTB MT1X MT2A FOS ANKRD22 MACROH2A2 PABPC1L SPARCL1 ORMDL3 TSPAN1 CA9 CLDN3 SLC7A9 NOTUM SPDEF MLPH SESN1 MYCN SPNS2 FSCN1 PSMB9 C1QC HSD17B2 S100A8 MUC1 SPRR3 NAT2 RHOBTB3 CPVL SCRN1 CXCL5 IGFBP7 ASCL2 S100A9 MOK TXNIP HOXB8 AEBP1 CCL20 LAMA3 CXCL14 AUTS2 CTAG2 EPHX2 CAPN9 VSNL1 CRACR2B ANKRD36B GPT ITLN2 STX19 AKR1C2 CLDN15 PRRX2 NEU1 FLNC LIPF IFITM1 APCDD1 TRIB3 DHRS9 AKR1C3 C6orf58 IGFBP5 VGF PTGER4 CCL2 PLAAT3 COL6A3 JUP CCND2 SULF1 MAGEA4 HLA-DMA IRS2 MFAP4 KDELR3 SLC26A3 C1S COL1A2 SBSPON NUPR1 UBASH3B TRNP1 CTCFL HLA-DRB1 GSTT1 NCCRP1 KRT6A HMGCS2 TAGLN PGAP3 EPHB1 IRX3 HID1 JCHAIN LEFTY1 DNAJC12 CST1 FBP1 REG3A LRRC26 ISG20 P3H2 SYTL2 FAM3D CEACAM5 IFI6 TYMP ASS1 TNFSF10 PLBD1 ACSL5 OASL THBS2 KBTBD11 CDH17 PTGS2 PGC SOD2 SLC45A3 MYOF ANG SLC5A1 KRT13 PLEK GOLGA8B PPP1R1B ANXA10 THBS1 SLC38A5 SAP25 LIPC PRAP1 GBP4 CYBRD1 CYP3A5 PI3 TF KRT17 MATN2 SERPINE2 SPRR1A BGN BRSK1 LY96 VCAN TFF1 TNFRSF25 ERAP2 CA12 SFTA2 CAPN5 ADH1C GJA1 PLAU DSG3 CLDN18 DBN1 CXCL6 AHNAK2 ANPEP KLK10 CFB H1-2 ANXA13 MIEN1 DACH1 ALDOC REG1B SPINK1 RPS4Y1 CFTR PRODH GRB7 MAGEA12 IGFBP3 AGR3 ANO1 HYAL1 AK4 TYROBP DKK1 CHST4 CHURC1 BMP4 CCL3L3 AQP5 DUSP1 PDK4 PLIN2 TSPAN7 PIGR REEP6 NMUR2 CLRN3 KRT7 ECHDC3 CA1 ARL14 CA2 OSM CAMK2N1 CDK6 CDC42EP5 ATF3 GSTA2 PLAC8 GPA33 NETO2 CXCL13 WNK4 C1QTNF1 DHRS11 MS4A8 HBA2 ANXA1 TBXAS1 MMP12 IGFBP2 MMP7 HLA-DPA1 DEFB4A PARM1 GCNT1 MLXIPL OTC CIDEC SUSD2 VSIG1 ALDH3A1 LUM IFIT3 ACTA2 SLC29A4 HFE VWF CYP27A1 DUSP5 CYP4X1 RAPGEFL1 FABP5 MZB1 MDK COXFA4L3 CCL19 CES2 NEU4 MTTP MUC16 BNIP3 NOS2 PLTP SLC3A1 GZMA SOX8 TNFRSF19 NICOL1 RPL39L CTSE RARRES1 ATP1B1 FXYD4 WARS1 TPSAB1 SAA1 PRSS21 SLPI VIPR1 DHDH UBD PROM1 DEFB1 GHRL SPINK4 CRIP1 ALDH1A1 ISG15 HEPACAM2 MT1H BST2 FOXA2 CDHR2 PTGES GAGE2B TM4SF1 SNTB1 CYP2C18 TOP2A DHRS2 ERRFI1 FCGBP PCDH7 C9orf152 CD8A AZGP1 TMEM158 UGT2B17 CYP2S1 TIMP2 FBLN2 ATP7B H2BC5 CLCA1 P3H4 SLC40A1 PFN2 QPCT IER3 ADTRP CCNE1 MAGEA1 CLDN23 SEMG1 MED24 KANK4 ETFRF1 CEL PSAT1 CYP2E1 OPLAH VTCN1 ODAM ETS2 TCEAL9 HLA-DQA1 KRT20 NPC1L1 LYPD6B CALB2 TNNC1 IFIT2 NT5C3B FOXQ1 SCD GJB2 IDO1 WFDC2 TUBB3 MYB PGGHG RGS2 CXCL8 PON3 MMP1 HLA-DRA FCER1G PMEPA1 MT1M HOMER2 SERPINB5 AKR1B10 TFAP2A CPS1 GATM FAM107B MMP11 TGFBI PRAME AKR1B15 BMP7 HES4 SERPINA3 SPRR2F SPOCK2 IFIT1 BAMBI ELAPOR1 APLNR HABP2
Column: IJC-145-3389-s009.xlsx-Group1_vs_Group3-ID; IJC-145-3389-s009.xlsx-Group3_vs_Group2-ID; IJC-145-3389-s009.xlsx-Group1_vs_Group2-ID; IJC-145-3389-s008.xlsx-GEJ1vGEJ2-ID; IJC-145-3389-s008.xlsx-GEJ1vGEJ3-ID; and 1 more
Caption: Table S2 Differential gene expression between the three groups on pairwise comparison as assessed by limma  Click here for additional data file

Genes (625): DGCR8 SPTSSB GJB4 CEP152 NCKAP1 ZWILCH NCF4 PAEP MFSD12 NCSTN NAA25 CDC14B NELFB ZSCAN23 FERMT1 RIOK1 OR2L3 DOCK5 DGKZ NKX6-1 SLC27A6 DCAF5 TMEM154 TKFC ELOB OSCP1 CRELD2 CDKN2B MMP13 SYNGR3 DSC3 OR2T12 KBTBD2 BCL2L14 OR13A1 TGFA VLDLR TMC3 YTHDC1 AGO1 TRIP13 MKS1 SRGN SGIP1 MIA2 RPA2 HCAR3 RNF208 SERPINB8 ZNF627 CR1 INSYN2A TTLL3 ODAD1 NAIP SRP54 ACTR2 RBL1 MYLK LCORL SPINK9 RNF8 MALRD1 ECT2 HSPD1 SIRPB2 ST3GAL6 DBP ATP2A1 IRF3 ACSM2B FOXP1 ZNF577 RHBDD1 PSMB8 OR5M1 CCL28 FRMPD2 TRABD TEX15 KRTAP10-12 JSRP1 FBXW10B TAF5L PRDM15 CBFB NEK1 NT5C3A BAMBI XRN1 FRYL UBE2E2 ZYG11B FAM161A RPL13A C4orf17 BATF WASHC3 TCFL5 RPS3A KANK4 GPR158 LILRA2 STXBP2 TAS2R20 PSME3 PCBD1 FAXDC2 TBL1XR1 ABHD12 PAX2 GAS7 BEND3 ZBBX GPR171 ABHD15 HTRA2 CSMD1 TMEM217 GNRH1 POLG DMAC2 CPEB1 MTHFD1L MRAS MACC1 PIGP SH3KBP1 HMGB4 PRMT5 MCCD1 CCDC125 ESPN NR2C1 SLC26A9 RAD21L1 CST4 OR52A1 PAQR6 BCKDK PRR35 ANKRD53 PTCHD4 PROM1 LRRC43 C1QTNF3 NRXN3 ZNF468 PPP2R5C BHLHE22 ZNF302 ASXL2 MRAP CAPNS1 HIRIP3 KIR2DL3 ARHGEF39 RPS21 SPAG9 RUNX3 SLTM EXOC7 MYOF ABCD2 TPD52L2 LTK PDZRN4 RGS19 SGF29 SREK1IP1 KRT16 SYNGR2 IRAK1 TERF1 ZNF665 SRC SYTL3 EPCAM TINAGL1 JAM3 ANKRD23 MYCT1 FSD1L ZNF691 CA12 SIGLEC7 CPQ PTPDC1 NRBF2 SUGP2 IP6K3 GLUL KRCC1 RNF186 ARID1B TEK AOAH DNMT3A LAMP3 DNAH12 TEX19 RPL21 RSPH3 FBF1 EID2 SLC35D3 PCDHA5 PHF7 NKX2-3 ERICH5 CRISP1 SLCO2A1 TCAIM CREBRF OSER1 RPL5 TPSAB1 PRP4K LSP1 ABLIM1 ABHD2 HERC6 TBL1Y GNPTG HDAC8 RPS6KB2 CD33 C1GALT1C1 ZNF227 MED22 VSIG1 FAM110A OR6C3 POLR1H ZNF805 GSTT1 ITM2B FAM241A LPL CDHR1 ACP7 TCEAL4 LPAR3 ASZ1 PCDHB13 IFI6 CCDC63 TFAP2E RPS2 PRSS27 SIPA1L1 HYDIN AHCTF1 CPSF2 ENO3 BPIFC VDR GATA1 OR13F1 KRT8 PPP2R2B SLC45A4 ZNF738 ATG4A ADCY8 RMP64 CRPPA ZNF322 ZNF597 TSPAN9 ZDHHC3 LMNTD1 ATP8A2 TMOD1 UPK1A ISLR2 CYP3A7 PIK3CB TRHDE CDKN2C KLC4 HVCN1 MUC6 TMEM174 PSMB11 FASTKD1 RHBG LEPR ACVR1 SEMA3D COMMD7 ZNF566 PGM1 TXNDC11 TRERF1 DVL1 FOXD1 MYBPC1 STEAP4 NDST2 EXOC2 FAM170A AGRP CCDC32 PRPF6 BEST2 NAE1 GAS2L1 RPS27 SERPINB9 PHF6 TMEM131L CTBP2 OTOF SOX1 CASQ2 ANXA4 RAB37 USP33 STAU1 PTP4A1 SLC29A2 RPL23A OR9A2 ITGB3 PLEKHA2 SIN3A GCAT HABP4 AZGP1 BBS5 TEX44 PEBP1 FBXO44 SAFB2 PTPRO KIR3DL1 AMIGO1 MRPS31 ELP6 PHF14 BAZ1A MYO9A ADAMTS15 IFNB1 OAS1 RIMKLA PHACTR4 OPRD1 IMPDH1 CXorf51A CPXCR1 AKAP14 TIGD1 DNALI1 RTBDN SNX17 FLYWCH1 ITSN2 ADCY10 PAK6 SRRM1 EEF1A1 C12orf43 KLF13 SIGLEC12 XRCC1 NHSL2 MXRA7 GDF15 EXPH5 USHBP1 WDHD1 IFI27L1 CHMP4C SNCAIP GPX2 PARD3B KRT27 PSMF1 CHRM2 ANKRD30BL FUT9 TUBE1 ABAT GRM3 BFSP2 UBC HIVEP3 DAG1 RPS14 PCDHAC2 OXSM PRKACB AGO2 OR2M7 MGAT2 ARPC3 MBTPS1 KRTAP4-9 SPACDR HHLA1 PXDC1 TTLL1 AP3B1 ICAM1 NUMA1 ADAM22 HMGN2 PRAMEF5 TBC1D23 POM121 POTEM HOXA4 WNK2 ATP2C1 TC2N ZNF793 PKP4 DAP3 PTCRA KRTAP5-6 FAM180A MCUB RFLNB DNPH1 DAZ2 ALS2CL FABP5 MBP PLK5 TRIM5 BBS7 PSG6 UBA5 ANAPC11 RTKN2 CARHSP1 PCDHGB7 FOLH1 MUC4 THSD7A OSCAR KRTAP3-2 ZCCHC12 DAZAP1 HSPA13 ARFGAP2 CXCL1 TSGA10 ARL1 TMEM98 ECD WDSUB1 SSNA1 RASGRF2 INPP5E PABPC4 DRC11 GID4 HPRT1 RNF7 PTGR1 MAGI1 PLN IL22 GH2 CNST CRELD1 OSBPL8 ASIC2 MPST KCNJ15 SEC23IP CDK19 RIDA STAC2 LMAN1L BZW1 PTX3 ITGAD TMEM87B SLC22A8 ZNF331 C20orf96 ABCC6 KIR2DS3 GPR174 PTK2 ATG9A CACNG6 ING1 NSG1 SMOC1 PPME1 PIP4P2 FOXO3 MAN1A2 ARHGAP30 CHMP5 WDR5B DTX4 PRSS2 AMZ2 FOXM1 ANKRD7 RPTOR LSM14B MSL3 MGA CENPM RRBP1 ARK2N SAMSN1 DOCK3 SLC9A4 BRME1 STK31 IVD KITLG NOTO TEX101 ATP2B3 CFAP45 MYO1B ZC3H6 ARL2BP ZSWIM3 EEF1G LMTK2 TRIM36 MATN4 SERPINE3 METTL23 IMMP1L ARG2 PLEKHO2 STRA6 UBE2Q1 MRRF MSTN GPAA1 ZIC2 JPH2 WDR36 TCF7 ZNF709 PTBP1 ERICH6 FAM221B ZIC5 KRTAP10-11 GABRG3 CCDC74B ACHE RIOK2 CFAP418 NUTM2A SRRM4 GMCL1 ABCB4 FH UGP2 ELMOD1 APBB2 RCN1 ACTL6B GATD3 EEIG1 CYP1A2 ZC3HC1 C17orf58 ATP1B3 GBP1 LYSMD1 CLHC1 ASPA UTP23 APOL3 SULT1C4 ASS1 TFG C19orf33 HTR7 KMT2E OR10Q1 WDR20 GPSM1 PHF11 NAMPT TMEM151B CLDN1 MXRA8 RORA RNF214 CCDC91 PMF1 CRYBG2 PSMC4 DCTPP1 MAGEC1 CRISPLD1 LHFPL5 HIF3A VKORC1 PLA2G15 POR TOP1MT MSH4 GDNF POU5F1B GALNT9 CSF2RB SLC9A6 OXGR1 COL4A5 POLE2 C5orf15 MS4A2 RAB22A UVRAG ALDH3B1 ASPSCR1 ARHGEF10 PTPRN
Column: IJC-145-3389-s010.xlsx-Group1_vs_gastric_contr-ID; IJC-145-3389-s010.xlsx-Group2_vs_gastric_contr-ID; IJC-145-3389-s010.xlsx-Group3_vs_gastric_contr-ID; IJC-145-3389-s010.xlsx-Group1_vs_duod_contr-ID; IJC-145-3389-s010.xlsx-Group2_vs_duod_contr-ID; and 1 more
Caption: of cancer‐specific genes was confirmed but no further genes were highlighted (Supporting Information Table **S3**)  Table S3 Differential gene expression between the three cancer groups and noncancer controls on pairwise comparison as assessed by limma  Click here for additional data file

Genes (809): HEPH MYH11 CYFIP2 DUSP1 PYGB OASL DACH1 RAPGEFL1 XPNPEP2 GPNMB RBP1 ANGPTL4 LRP3 SLC29A4 CA12 TPSAB1 SNU13 C2 RAB31 SPARCL1 TSPAN7 COL1A1 CXCL5 PGA5 COXFA4L3 REEP6 GPA33 AGR3 IGFBP2 HCLS1 CKMT1A NPY IFI6 ANXA2 KLK10 CYBRD1 COL11A1 ATP7B CASP1 EPDR1 DCN SPIRE1 CPVL NMU FKBP10 HLA-F CX3CL1 FAM3D SBSPON PFN2 CCL19 KLK7 S100P CLDN10 SLC2A3 TPSB2 CGNL1 HBEGF C1QTNF1 PGAP3 CYSTM1 LCP1 APOA2 FOSB RPS4Y1 IGF2BP3 FAM171A1 GRB7 HLA-DMA CAPN9 SNTB1 MMP12 CA2 PGGHG CDHR2 EVL GPX2 PRSS21 PRSS2 TRIP6 AKR1C3 HLA-A BMP7 PRSS8 PGA3 KHDRBS3 CXCL8 CDC42EP5 PHGDH ALDH3B1 ALDH1A1 BCAS1 DCBLD2 TGM2 EDAR KANK4 SEMG1 C1QB ALDH3A1 CHST15 MTMR11 ZDHHC11 KBTBD11 LY96 LAMC2 APOB ECI2 RGS2 DEFA5 AKR1B15 MUC5AC SMOC2 GAD1 SPRR2A NOS2 LYPD6B SPDEF PRRX2 STK31 S100A7 LUM ALDOB JCHAIN CEACAM5 SLC39A5 ISG15 SLC9A2 MT2A TNFRSF19 OAS1 PMEPA1 FUT3 STAT1 DNAJC12 CDH17 SI RAB32 WARS1 GNLY GUCA2A PTGES COCH AKAP19 ADTRP CELSR3 TFAP2C AKR1B10 TRNP1 TFAP2A NEU1 CRABP2 CCZ1B ELAPOR1 IFIT3 CYP27A1 NICOL1 CYP2S1 ASCL2 VAV3 CLRN3 ALOX5 CNTNAP2 ASS1 RASEF CYP4F12 MMP11 IFI27 ACTG2 ANXA1 APCDD1 AK4 KLF2 ACTA2 SYTL2 MYBPC1 CFTR CCL25 BPIFB1 FLNC IRX2 SERPINB5 NETO2 KRT19 CLDN3 PTGER4 KRT7 HLA-DQA1 STXBP6 TRIB3 TAGLN CAPN13 TRABD2A PCSK1N P3H2 MIEN1 BCL11A IER3 SALL4 BASP1 DNASE1 ATF3 NOXO1 PSMB9 SULF1 CXCL1 CXXC5 HOXB8 SGK1 ARID3A LTB PARM1 VSIG2 SOD2 JUP TBXAS1 HFE OPLAH PPP1R1B FRAS1 MZB1 GCNT1 GC MYC CD24 SEMA6A FOXQ1 ECHDC3 F5 FGL1 SPRR1A HSPA1A DKK4 KRT6B IRS2 COL7A1 FOS SAA1 LMO4 RPL39L REG1B TENT5C MUC20 LRRC31 CCN1 ETS2 CCN6 CLIC6 SLC2A1 COL5A2 ITM2A ALOX5AP SLC5A1 HMGCS2 ATP6V0E2 ATP4A CPS1 H2BC12 TCEAL9 KRT23 KRT10 COL3A1 CST1 HOXB2 FGFR3 GSDMB NPC1L1 SRGN TGFBR3 MRAP2 FBLN2 AHNAK2 MT1G NNMT PRSS3 CLDN1 CEP15 IFITM1 LIPF MAGEA6 COL8A1 CXCL2 VIPR1 DPEP1 APOD VTCN1 FBP1 RARRES1 C1S SLC26A3 CXADR CYP2C18 PSAT1 DPYSL3 ACAA2 CD55 HLA-DPA1 RPL14 SPOCK2 MECOM SLFN11 HLA-DRB1 NKD2 NALF1 CFB NAT2 SCTR THY1 APOA1 MFAP4 SYT7 S100A8 PLIN2 KRT13 VIL1 SPINK1 GTSF1 TM4SF4 RNASE1 HOPX BGN SLC12A2 GKN2 CDCA7 PLA2G10 CDH3 BAIAP2L2 PLEKHS1 FOLR1 SERPINA3 SNCAIP MT1H ACOX2 A1CF TFPI SLC4A11 SPINK4 FGFBP1 PTGS2 BEX1 NCCRP1 FOXC1 ANPEP MX2 MT1A C6orf58 SERPINB3 CEBPA ANXA10 HOXB5 RAC2 ITLN1 KRT6A IFIT2 CSF3R MME GAL PIWIL1 RHOBTB3 SYT13 SFRP4 PLEKHB1 ID1 GAGE12H SNORC S100A9 MUC4 SLC7A5 GPRC5A PLA2G2A NQO1 RRAGD LGALS2 FAM3B RNF43 ISLR GSTT1 IL1R2 NLRP2 PGC PCDHB2 ANKRD36B TRIM31 NFIB SULT2B1 SCGB3A1 CSAG1 TTYH1 AXIN2 RAMP1 CBX6 NMUR2 CHST4 COL17A1 MAGEA10 CCL3L3 PLA2G12B C19orf33 CYP4X1 MACROH2A2 SAP25 GPT ACE2 RAB27B IGLL1 MESP1 SFRP2 TFF3 GATM HKDC1 NT5E CDK6 PRAP1 RAB34 MYB LRRC26 CXCL6 MMP7 COL9A2 OTC SCD AHCYL2 JUN FXYD5 DUOXA2 KDELR3 ALB NECTIN3 HABP2 TEAD2 TSPAN1 CXCL10 SOX21 CTAG2 BRSK1 LAPTM5 PRKAR1A KRAS LAIR2 CD14 GSTA2 MGMT CD79A GAS6 MT1F ST6GAL1 SPRR2E PABPC1L CBX2 MLXIPL PLOD2 ZFP36 XAF1 SMIM24 CEL MLPH AXDND1 CCL5 CDX1 GHRL ITM2C DEFB4A GOLGA8B CD8A ITPKA MDK CHGA WDR72 WNK4 MT1E FDCSP FOXA1 SPRR3 HGD IL1B MATN2 IQGAP2 ETFRF1 TKTL1 IL32 PROS1 HTRA1 AEBP1 LDHB STX19 COL1A2 TF STMN3 PROM2 NOTUM IGFBP5 AZGP1 CEMIP ERN2 ACSL5 CLDN18 KRT80 SCRN1 ANXA13 RETREG1 LY6E PDX1 GMDS ADGRG7 EEF1A2 LCN2 CXCL17 HBB RAP1GAP DKK3 HBA2 NUPR1 EPHX2 ORM1 SULT1C2 FBLN1 MSMB UBD BAMBI DDIT4 LMTK3 CD3D EIF1AY ZNF185 FAM107B CKB PDK4 PKDCC MSLN STARD3 TOP2A TFF1 CLDN15 ONECUT2 PLEK SIRPA TYROBP MXRA5 CA9 FADS1 C4BPA PLBD1 KRT16 GABRP GAGE7 ZG16B TM4SF5 CRIP1 GJB2 LGALS4 CCL8 BST2 VCAN CLCA1 STEAP1 CXCL14 DHRS2 ISL1 CLDN23 HSPA1B SLC7A9 DHRS9 SERPINA1 GCNT3 CXCL9 C2CD4B SLC44A4 FOXA2 FABP5 MMP9 SELENOP HYAL1 CCL20 KLK12 LIPC TNNC1 PLAAT4 PLAU ERBB2 C1orf115 CIDEC VSNL1 MAOA HES4 TCEA3 PIGR C11orf96 CTSV MTTP PHGR1 HSD17B2 SLC26A9 BEX3 VWF KRT6C ANO1 CTHRC1 ITGB2 REC8 ANG ADH1C DEFA6 NT5C3B APOC1 CALD1 ADM GDF15 GDPD3 FNDC1 CA4 HLA-DQB1 CMBL SLC35D3 TM4SF1 TUBB3 PLLP FCGBP TAP1 UGT2B17 PLTP LAPTM4B SPRR2F COL6A3 CCNE1 GKN1 RGS1 NEU4 LAMA3 ALDOC AKR1C2 PON3 TXNIP EVA1A CNFN GZMB WFDC2 EGR1 CAPN5 IDO1 SLC45A3 PLAC8 ERAP2 PDZK1IP1 BMP4 MUC13 IFI44L KRT15 SLC3A1 CD52 GBA3 CLIC3 TSPAN8 TACSTD2 QPCT PLAAT3 SCN2A AKR7A3 RNF186 IGFBP3 MMP3 PDIA2 CYP3A5 IGFBP7 PSCA BEX2 MYCN IFI44 CDX2 MGAT3 GAGE6 TFF2 DSG3 ORM2 ANKRD22 HLA-DRB5 TRIM54 DHRS11 ORMDL3 GUCY2C OSBPL1A REG3A DEFB1 SERPINE2 TIMP2 MUC1 TUBB2B MGP PRODH SCGB2A1 DUSP5 FXYD4 MMP28 AGR2 OLFM4 CDR2L HLA-B GAGE2B GBP4 TMPRSS2 CTSK CALML4 THBS2 FSCN1 HPGD ALDH1L1 PROM1 CAMK2N1 NEURL3 IFIT1 GP2 DKK1 REG1A H2BC5 ARL14 AUTS2 DDC LIME1 IRX3 ADH1A CFD SQLE AQP5 CYP2E1 MS4A8 TCIM CALB2 VCAM1 SLPI TTR VSIG1 SFTA2 FGB C1QC CEACAM1 GREM1 EPSTI1 LEFTY1 ESPNL MYOF PODXL2 ST6GALNAC1 MGST1 PRAME SPP1 UGT2B7 MAL CCND2 PRSS1 ZIC2 TCN1 THNSL2 LYPD2 FXYD2 CD74 GZMA S100A4 CTSE MT1M OAT GSTA1 MUC2 CAPN8 MX1 CES2 KLF4 TESC MAGEA4 MUC12 BNIP3 GLDC ASGR1 LYZ TMEM176A SERPING1 MYH10 EDN1 AIF1L KLHL35 RENBP KRT20 MT1X HLA-DMB HLA-DRA MYO1A FCER1G TGFBI VIM MMP1 ACKR1 TSC22D3 ALDH1A3 ITLN2 APOE FLRT3 TYMP SPRR2D MUCL3 REG4 PI3 HES6 CXCL13 DUSP23 KIF1A PCDH7 ADIRF EYA2 COL5A1 VTN C9orf152 KRT17
Column: IJC-145-3389-s008.xlsx-GEJvnon-junctional_n_84-ID
Caption: Table S1 Differential gene expression between cancers of different Siewert type, and between junctional and nonjunctional cancers on pairwise comparison as assessed by limma  Click here for additional data file

Paper: PMC6851674
